Source: Rummagene, which extracts columns of genes from supplementary tables. Genes are given as human symbols even where the study used another organism, and not in the table's order.

Genes (51): PRKCA, TIGIT, CCL5, TNF, IL7R, CXCL13, PAX5, PTGDS, IDO1, CCR2, CCL21, BCL11A, PSMB9, GZMM, IL4R, CD8A, CD8B, PRKCB, CXCL9, PRF1, IL10RA, KLRK1, DTX1, GZMA, RASGRP1, FOXP3, JAK3, CD19, WNT10A, IL2RB, TAP2, RAC2, CCL2, IKZF3, GNLY, NKG7, FLI1, PIK3CG, CYBB, CTSW, PIK3CD, MFNG, FNBP1, LAG3, RUNX3, ATM, SPN, LTB, PSMB10, IL2RA, CD27
Column: ccr-25-1796_supplementary_table_s4_suppts4.docx-0-Gene_ID

Paper: PMC12703355
